Paper: PMC11163134
Gene lists read by software from the paper's tables and supplementary files (Rummagene). Names were converted to human gene symbols, whatever the organism studied; row order is not kept.

Column: fgene-15-1287869.nxml-TABLE_2-Host_gene
Genes (10): ZNF700, SYT15, MAPK9, PRKCI, EIF3I, PITPNA, PTP4A2, POLR1A, SPIN1, CDC42
